Gene lists read by software from the paper's tables and supplementary files (Rummagene). Names were converted to human gene symbols, whatever the organism studied; row order is not kept.

Genes (12): SLC1A5, SLC6A14, HSPA5, IL4, SLC38A1, GLUL, IL10, ERN1, GAPDH, DDIT3, GLS, EIF2AK3
Column: toxins-17-00337.nxml-Table_1-Target_Gene_a

Paper: PMC12299487
